Source: Rummagene, which extracts columns of genes from supplementary tables. Genes are given as human symbols even where the study used another organism, and not in the table's order.

Genes (57): GDF6, PRG4, CRIPTO, SCUBE1, COLEC11, SERPINA6, CRISPLD2, ESM1, LAMC3, ADAMTSL3, CCL19, VIT, IL12B, SHH, PLAU, IHH, F2, COMP, COL17A1, SFTA2, WFIKKN2, FGG, MMP3, VWC2, MMP10, INHA, SFRP2, SERPINB4, ISM1, COL2A1, BMP8A, TGFB3, MUC13, ITIH2, F10, LIF, CST4, PCSK6, CTHRC1, CXCL14, LEFTY1, C1QTNF3, KERA, CTSK, SVEP1, MUC5B, TLL1, MMP11, CILP, LUM, TCHH, MUC21, SULF1, CST7, MMP12, SEMA3D, IL16
Column: 41467_2021_24009_MOESM4_ESM.xlsx-Supplementary_Data_3-Unnamed_2
Caption: cell-adjacent ECM microenvironment evolves during HGSC progression and upon treatment, we characterized all known **1**  Supplementary Data 1-29

Genes (1006): IL4, MMP10, ASTL, FSTL3, CSTL1, CTSA, PAPPA2, VWCE, GDF10, C1QTNF8, SERPINA9, DSPP, ADAM20, COL5A1, C1QB, CLEC4M, TNFSF13, PRSS3, RSPO4, BTC, TINAGL1, ADAMTSL2, FGF14, PAPPA, COL7A1, S100A9, IGFBP5, NELL1, SLIT3, CTSF, ISM2, SERPINH1, FGFBP3, SEMA4C, MMP24, WNT1, IBSP, SERPINF2, ADAM23, WNT7B, NTN3, VWA1, SERPINB3, FLG, CSTB, CELA3B, COL4A1, WNT10B, SPON2, MMP27, FGF16, ADAMTS4, COL4A3, WNT2, DMBT1, HYAL4, EGLN1, SERPINI2, CCL11, COL9A2, IL24, CXCL3, S100A7, SEMA3E, ASPN, F13A1, CELA2B, SFRP5, LEFTY2, PCOLCE, THBS2, LAMB3, LTBP2, ANGPTL3, CCN2, NPNT, FN1, SERPINA10, COL11A2, AMH, CXCL9, MEGF6, OMD, CXCL14, FREM2, C1QTNF6, WNT6, ANXA10, HTRA1, CHADL, FST, LTBP3, SERPINB6, IFNA2, P4HA2, REG3A, MEGF8, BMP1, COL3A1, SPARCL1, COL8A2, ANGPTL5, SERPING1, CCN6, NTN4, SNED1, LTB, CST5, LGALS9, MUC1, LPA, TGM6, IFNA5, CFC1, COL17A1, MATN3, TGFA, MMP21, ANXA11, ADAMTS13, EMID1, VWA5B2, MUCL1, SPP1, ADAMTS3, VWDE, COL19A1, SEMA6A, COL4A2, ADAM2, SEMA7A, S100A10, BDNF, GDF1, CSPG5, PSPN, SERPINA5, TGFB3, OGFOD2, EBI3, IL13, IL11, CCL26, MUC19, C1QL3, CCL21, S100A5, NODAL, CCL4, FGB, C1QTNF2, SPOCK3, SCUBE1, CCL15, C1QTNF9B, SERPINE2, F10, IL25, CELA1, CLEC2L, BMP3, SERPINB5, IGFBP7, SERPINB12, LAMB2, NGF, TECTB, PF4, COL4A4, CLEC18C, HMCN2, MEPE, CST7, MMRN2, COL28A1, CELA3A, LAMC3, CXCL12, COL6A5, VEGFC, CRISPLD2, CST6, SEMA5A, OSM, C17orf58, C1QTNF7, FBN3, CST4, BMP2, MMP26, EMILIN3, LTBP1, CLEC11A, CLEC3A, FGL2, CXCL6, CCL25, IGFBP1, THBS3, REG1B, NRTN, KCP, ANXA8L1, IL16, TMPRSS15, ADAMTS9, ADAM15, IGFBPL1, IFNA6, CCL27, MMP23B, VWC2L, ADAM9, ITLN2, KNG1, TGM3, PRG4, SERPINB13, IL1RN, EGFLAM, HGFAC, SLIT2, EFEMP1, ELANE, CCL3L3, OGFOD1, NTNG1, IL17C, GPC6, PLOD1, IL22, CLEC4A, P4HA1, CBLN2, MFAP4, INSL3, NTN5, HTRA4, ANGPTL7, COLEC11, ADAM33, LOXL1, IL5, CILP2, FBN2, A2ML1, FGF3, FBN1, MUC3A, FGFBP2, PIK3IP1, MUC15, CPAMD8, TSKU, ADAMTS15, LAMC1, MUC5B, EGF, PLG, IGFBP3, COLEC10, SEMA4A, MATN1, ANXA13, EPGN, S100Z, GDF9, HPX, VTN, MMP8, TNFSF15, MUC17, HAPLN1, ZP2, AREG, GPC2, PF4V1, IL38, CST2, ADAMTS7, EMILIN2, PTN, SEMA3C, INSL5, C1QL2, THBS4, GRIFIN, ANXA3, SEMA3A, SCUBE3, KAZALD1, BRINP3, LGI2, ANXA7, SRGN, TNFSF13B, VWA2, COL22A1, MMP1, LGALS12, SERPINA1, CCL1, COL16A1, FAM20C, S100B, MUC22, OGN, CCL4L2, PLXDC2, CCL17, INHBA, FBLN7, ISM1, COL14A1, HRNR, IL18, MMP17, MMP15, DMP1, MUC7, GDF15, WNT8B, TGM2, FGF19, BCAN, CCL18, INHBB, MUC6, INS, BMP6, VWC2, SPARC, DCN, S100A13, ADAM19, SFTPD, PODN, COL11A1, ADAMTS14, FGF6, CST8, CHRD, HRG, LGI4, PLOD3, MXRA5, ADAMTS12, SEMA4D, CHRDL2, COL6A6, CST11, LAMA5, SPOCK2, COL1A2, CLEC2B, SEMA4G, SERPINB8, CTSK, CTSV, RPTN, CLEC19A, ECM2, OIT3, ITIH6, NTF3, WNT5A, P3H2, LTBP4, FMOD, CLEC18A, SERPINA12, CST9, ADAM21, SERPINB9, COL12A1, SERPINE1, FGF4, MFGE8, MUC4, SFTPA2, COL10A1, IL15, CLEC9A, IMPG1, FGF12, LGALS13, ARTN, CLEC3B, PRL, WNT16, ADAMTS16, IGF1, FBLN5, SPON1, IL36A, MMP12, LAMA4, NELL2, IL36B, HYAL2, MFAP2, GDNF, ANXA6, IFNE, LGALS3, VIT, ANGPTL2, EGLN3, OVGP1, MUC2, FGFBP1, MMP13, NID1, INTS6L, INHA, GDF2, MUC20, FNDC1, S100A14, TGM5, C1QTNF9, CTSD, ZP3, EGLN2, FLG2, CLC, S100A6, CCL23, NCAN, CLEC4D, ADAM11, CCN4, COL15A1, CLEC2D, SCUBE2, ADAM32, AGRN, CCBE1, INHBC, GDF7, SFTPC, SERPINA7, C1QC, COL2A1, CRELD2, P3H1, VEGFB, IL19, ELSPBP1, FGF18, LMAN1L, LGALS4, CCL22, ZPLD1, PCOLCE2, BMP7, COL21A1, VCAN, GH1, IL26, BMPER, P3H3, REG3G, FGF22, IL37, TLL2, LUM, WNT2B, CCL8, S100A2, LAMB4, GDF11, IGFALS, PZP, PLXDC1, SMOC1, LGALS9C, FRZB, ADAM12, DPT, SERPINA4, COL9A3, TIMP3, CTF1, COL5A2, ANXA5, COL23A1, PCSK5, SEMA4B, COL6A1, VWF, LIF, CPN2, BMP8B, MEGF9, CSH2, THSD4, FGF1, HTRA3, ELN, ADAM7, FREM1, FLT3LG, CBLN3, CRELD1, PLXNB3, SMOC2, TCHH, COL9A1, ADAMTS19, IFNA13, MDK, SEMA3G, CTSW, MGP, ANGPT2, VWA3A, GPC1, PAMR1, LGI3, WNT7A, CLEC17A, EREG, GPC5, TECTA, EGFL6, CTSB, SERPINA11, REG1A, PODNL1, COL4A5, ABI3BP, ST14, CSTA, TNC, S100A7A, HCFC1, WNT5B, ECM1, TINAG, COCH, FGF2, WNT3, BMP10, CLEC1A, F12, S100A12, RSPO3, A2M, MATN4, EGFL8, ITIH5, ANGPTL4, LEP, OTOL1, SBSPON, LAMB1, HMCN1, HPSE, NYX, NRG1, DHH, MUC13, CLEC10A, MUC16, PLXNA2, FASLG, CXCL2, COL13A1, EGFL7, ADAMTSL3, ITIH3, C1QTNF3, MMP7, TGM4, SULF2, PXDN, CLEC7A, ANOS1, CST1, EMILIN1, CTSE, LTA, MASP1, SERPINF1, TGFB2, WNT11, ANXA4, S100A8, KITLG, COLEC12, FNDC8, MEGF10, MST1, CD109, TIMP1, CRIPTO, HABP2, PLOD2, TGFBI, PLXNB2, CCL24, TNFSF4, GPC3, IGFBP6, HYAL1, ADAMTS2, PPBP, FBLN2, CHAD, FGF8, XCL2, HMSD, MMP20, COMP, TGM7, NID2, WNT3A, CCL7, KERA, COL5A3, FGG, CCL28, ADAM30, MMP28, EDA, CTSO, FGF13, CNTF, GAS6, INTS14, S100A3, TNFSF12, NDNF, EYS, THPO, CLEC12B, ADAM29, HPSE2, CST9L, SDC3, INSL6, IL20, FGL1, CBLN1, SERPINA6, SRPX2, COL26A1, MMP9, BGN, IFNA1, FBLN1, CCN5, SERPINB2, IL12B, SERPINB10, IFNB1, ITLN1, S100A16, CCL14, TSPEAR, ADAMTS20, BSPH1, VEGFA, BMP8A, CBLN4, C1QL4, VWA5A, ITIH4, ADAMTSL5, NTF4, BMP4, IFNA7, ADAM17, TGM1, S100P, ADAMTS6, MEGF11, IGFBP2, AEBP1, SPAM1, S100A4, PDGFD, GH2, SFTPA1, C1QA, COL18A1, IGF2, CCL2, CFC1B, BMP5, OPRPN, CSPG4, MMP19, IL17B, MEP1B, MUC12, CTSZ, XCL1, CTSH, CCL19, RELN, VWA7, SERPINI1, SHH, LGALSL, MMRN1, MFAP3, IMPG2, TNXB, SEMA6B, CLEC1B, ANXA8, WFIKKN1, AMBN, SFTPB, TIMP4, BRINP2, WNT8A, COL25A1, SEMA3D, CLEC14A, CSF3, CTSC, TCHHL1, TNFSF8, SERPINB7, CX3CL1, CLEC12A, TNF, LOX, CCL16, ADAMDEC1, NRG3, COL20A1, FGF23, CCL13, ITIH1, PRSS12, CLEC4G, PLXNA3, CST3, PDGFB, COL27A1, NGLY1, IL17F, P4HA3, CCL3, KY, S100A11, SRPX, IFNK, PCSK6, CILP, LRG1, CLEC2A, SEMA4F, GREM1, EPYC, IL36G, WFIKKN2, HAPLN3, SDC1, SEMA6C, CRHBP, MASP2, NTN1, WNT10A, SDC4, EPO, IL1B, ELFN1, ANGPTL1, PGF, LAMA1, TPO, IFNW1, OTOG, ADAMTS18, MMP14, CTSS, FAM20A, CCL5, MUC5AC, FRAS1, CSF2, LEFTY1, F7, MMP2, ADAMTS10, NRG2, IL12A, COL4A6, ANGPT4, GPC4, CRLF1, ANXA2, CD209, WNT9A, VWA3B, SERPINE3, COLQ, AMBP, SVEP1, SFRP2, MUC21, HYAL3, REG4, F2, EMCN, FGF20, PDGFA, C1QTNF4, ADAMTSL4, FCN3, SEMA3B, FGA, IGSF10, ADAM22, MFAP1, IFNA8, ADAM10, CHRDL1, IFNA14, TNFAIP6, CLEC4E, IL6, FCN1, FREM3, C1QL1, TNR, CCL20, MFAP5, ADAMTS1, BGLAP, PI3, TNN, PLXND1, POSTN, SFTA2, FNDC7, LOXL4, ELFN2, CTSL, CXCL10, TNFSF11, OPTC, PAPLN, SLPI, GDF3, SERPINA3, HCFC2, IHH, MEP1A, PLAT, NRG4, COL6A3, C1QTNF5, IL23A, CDCP2, IL1A, CRISPLD1, CLEC6A, SLIT1, CLEC5A, IL2, FGF21, MATN2, CSH1, S100A1, LAMC2, WIF1, SULF1, ANGPTL6, PXDNL, COL1A1, IGFBP4, PLXNB1, SERPINC1, ADAMTSL1, CXCL13, PLXNC1, PLXNA4, COL6A2, ESM1, GDF6, WNT4, ADAM18, SERPINB1, CSF1, TNFSF14, P4HTM, EDIL3, IL34, ADAM28, LGALS7, CLEC4C, HAPLN2, LGALS2, PRELP, PLXNA1, ITIH2, HAPLN4, ADAM8, ANGPT1, INHBE, CRIM1, INS-IGF2, SERPIND1, ZFP91, FGF11, CLEC18B, ADAMTS5, CTSG, CXCL11, LGALS16, CRLF3, LAMA2, POMZP3, CXCL5, AGT, CXCL8, VEGFD, MMP16, ANXA9, WNT9B, CXCL1, FGF17, PRSS1, IL17D, CTHRC1, LGI1, THBS1, ACAN, EFEMP2, PARM1, BMP15, FCN2, FAM20B, VWA5B1, ANXA1, LGALS9B, MMP11, F13B, LMAN1, PRSS2, ZP1, CLCF1, FGF5, COL8A1, GLDN, SEMA3F, ADAMTS8, TNFSF9, SERPINA2, CELA2A, IL36RN, SFRP1, HGF, TNFSF18, TLL1, SEMA5B, CLEC4F, LGALS14, PLAU, HHIP, ZP4, MMP3, FSTL1, HSPG2, COL24A1, SFRP4, TIMP2, C1QTNF1, SERPINB11, FGF7, IL7, FGF10, LOXL2, RSPO1, GDF5, LGALS8, SPOCK1, MBL2, TGFB1, LOXL3, SERPINB4, IL10, PDGFC, LAMA3, CRNN, ADAMTS17, IFNG, SDC2, NTNG2, MSTN, FGF9, PRG2, LGALS1, HBEGF, RSPO2, ADIPOQ, TNFSF10, CCN1, SEMA6D, MMP25
Column: 41467_2021_24009_MOESM4_ESM.xlsx-Supplementary_Data_4-Unnamed_2
Caption: cell-adjacent ECM microenvironment evolves during HGSC progression and upon treatment, we characterized all known **1**  Supplementary Data 1-29

Genes (1005): MMP13, FGF7, SHH, IL36RN, NRG2, PAMR1, HCFC2, SERPINB2, ANXA8L1, C1QTNF7, IL17A, CXCL11, S100A13, SEMA3B, REG4, CNTF, EGFLAM, SMOC2, CLEC2B, HCFC1, ANXA2, FN1, CCL1, FRZB, ANXA7, MFAP3, PRL, EFEMP2, REG3G, KCP, MMP26, EMID1, KERA, DPT, HGFAC, ADAM32, FSTL3, DCN, IFNA10, GDF10, CLEC2L, PXDNL, FGF23, ITIH3, MUC15, IGFBP6, PSPN, PCSK5, CST5, BMP3, SPP1, HTRA1, OMD, EGF, BCAN, ADAM20, SRGN, CCL27, CLEC1B, MSTN, INS-IGF2, CCL14, AGT, EMILIN1, LAMC2, SDC2, CRELD1, MMP24, COL4A2, IL38, S100A7, ADAM23, IFNA4, IFNW1, MUC17, ANGPT1, DHH, SEMA5A, SEMA4F, COL15A1, VWCE, IL18, IL19, CRIPTO, TNFSF14, CLEC12A, CSF2, PI3, FCN3, EGFL7, BGLAP, SEMA6C, TGM5, PRSS3, ADAMTS16, COL4A4, S100A6, IFNG, SERPING1, ARTN, SERPINE2, MEGF8, ADAM8, PLXNB2, CCN4, FREM3, CBLN4, ADAM33, LTB, ST14, COL18A1, TNFSF4, CRISPLD2, RELN, F13B, AMBP, TNC, NGF, TGFB3, F13A1, CFC1, PAPLN, C17orf58, MMP12, ANXA13, AMH, HYAL2, SRPX, COLQ, CLEC9A, TNFSF10, C1QC, IHH, COL12A1, LTA, PLXNB1, ISM2, MUC21, CST9, GDF9, PCSK6, SEMA3A, COL9A1, MST1, TGM2, CLEC17A, FREM1, PGF, IGFBP5, CCL22, LMAN1, MFAP2, PLXDC2, SERPINA3, ADAMTS8, SEMA4C, COL11A2, NCAN, LGALS1, ADAM12, TSPEAR, LOXL2, SFTPB, PLG, IMPG1, MMP25, INSL6, CPN2, PAPPA2, WNT2, EBI3, FGF2, ZPLD1, CCL23, VWA3A, OGN, SEMA3D, PLAT, INHBB, TNN, TMPRSS15, SERPINA12, FGF22, FBN1, EPGN, AEBP1, PRG2, SVEP1, TGFB1, LAMA4, FGF13, MUC6, IL1B, PRSS2, PDGFD, KNG1, HAPLN2, ABI3BP, WNT4, TNXB, SERPINB4, ISM1, BMP1, SULF2, ADAM17, TGFA, ADAM18, MEP1A, SULF1, CELA2A, WNT9B, ANXA11, IMPG2, ADAMTS10, TGFB2, MMP17, CLEC4G, CSTB, CLEC2D, SCUBE1, COL1A1, MFAP1, ITIH5, NRTN, CCL3, ADAMTS7, VTN, LPA, LIF, MATN1, F10, S100A5, GPC4, COL8A1, INTS14, WNT8A, CST6, IGFBP4, COLEC12, CLEC3A, GDF7, C1QTNF5, CILP2, HAPLN1, MMP1, VWA1, IGFBP2, ACAN, CTF1, DSPP, ADAM19, SPARC, FGL2, FGF9, SERPINA2, CXCL13, MMP9, SERPINA11, COLEC11, IL17D, XCL2, CD109, SERPINF1, PCOLCE, DMBT1, ADAM7, WNT3A, HTRA4, SFTPC, COL6A3, IL26, MFAP5, CXCL3, CCL21, COL6A2, S100A10, EREG, TPO, OIT3, LAMC3, SFTPA1, REG1B, LEFTY1, TCHHL1, HYAL1, ADAMTS12, VWC2, PZP, FGFBP1, IL37, ESM1, SERPINC1, PRELP, CCL19, NGLY1, CLEC4C, CTSA, FGF3, FGA, A2M, ITLN1, EDIL3, MATN4, PF4V1, LAMB4, FGFBP2, OVGP1, FGF18, FNDC1, VEGFD, CCL16, IL17C, MUC16, WNT10A, SEMA4A, ANGPT2, CELA3B, SERPINA7, PIK3IP1, PLAU, CPAMD8, COL3A1, ADAMTSL5, SEMA4G, LGI1, SMOC1, CHRDL2, ITIH2, SPOCK3, ADAMTS6, TIMP1, NTN3, CXCL9, AMBN, SERPINI1, GREM1, S100A3, SEMA7A, POMZP3, C1QL4, LGALSL, CHRD, TNFSF13, COL22A1, NTN5, IL25, IGFBPL1, VWDE, P3H2, ADAMTS20, EMILIN3, SERPINB9, PLOD1, WNT7A, S100A7A, CLEC6A, MDK, LGALS7, CLEC11A, RPTN, CTSE, SEMA4D, FGF10, ADAM30, HSPG2, TGM3, ADAMTSL4, VWA7, XCL1, BMP6, GDF5, IL17B, SERPINB11, MUC3A, IGFBP3, SERPINA10, CLEC4M, CTSH, SEMA3F, MEPE, PLOD2, TLL1, CXCL6, CCN2, COL4A3, CLEC4D, SERPINA5, CSPG4, CXCL5, TCHH, IFNA13, FGFBP3, COL1A2, HPSE, CST2, IFNE, SCUBE2, CCL4, SFRP5, CCL8, BMP8B, MUC13, CCL20, TGFBI, MUC19, C1QL1, MUC1, CTSD, PLXNB3, S100A1, COL5A1, NPNT, ITIH6, MMP10, LGALS3, WNT16, NELL2, SERPINB7, FGF17, CCN6, SERPINB5, ANXA6, ADIPOQ, CTSG, CST9L, ANGPTL4, P3H1, GH1, ADAMTS15, TECTB, ADAM29, CCL28, CCL15, ADAM15, CLEC18A, TNFSF8, MBL2, PAPPA, VWA5A, CLEC18C, LGALS12, BMP8A, SPON2, GH2, IGFALS, C1QL2, LUM, OPRPN, ANGPTL3, PLXNA1, COL6A6, ANXA4, ANXA8, IGFBP7, CHRDL1, LAMB1, FGF21, GPC2, KY, COL9A3, SERPINB1, FNDC7, LMAN1L, OPTC, SFTPA2, FLT3LG, PLXNC1, ADAM10, COL20A1, CRIM1, FBN3, VWA5B2, ADAM2, MMP28, A2ML1, ANXA1, ANXA3, BMPER, PDGFC, GDNF, ELSPBP1, EGFL8, WNT1, IFNA14, GRIFIN, COL5A3, BRINP3, EMILIN2, CRELD2, SERPINF2, COL5A2, IL36G, INHBE, ZFP91, TINAGL1, IL2, TNFSF9, EGFL6, COL28A1, SPON1, ADAMTS9, FNDC8, IBSP, F12, SPOCK2, ANXA10, PPBP, INHA, ZP2, S100A12, IFNA7, LGI4, BRINP2, SERPIND1, C1QTNF8, EPYC, COL9A2, BMP5, FGF5, INS, TGM7, MMP16, IL17F, PLXNA2, REG1A, CBLN1, HTRA3, ASTL, IFNB1, BDNF, MMP21, WFIKKN1, IGSF10, SEMA5B, PODNL1, ADAMTS5, GDF2, SEMA3E, THSD4, ANGPTL1, F2, PLXDC1, PXDN, IL34, NTN4, TINAG, NRG4, CXCL2, CTSF, IL36B, MXRA5, SFTPD, FMOD, FGF1, MMRN2, C1QA, OGFOD2, WNT5A, TECTA, MUC5B, IFNA2, FGL1, GDF15, SERPINA6, CXCL10, POSTN, FGF14, S100A4, CRHBP, SLIT1, FGF19, INHBC, LAMA3, CD209, SDC3, WNT5B, AGRN, SRPX2, ELANE, FCN1, PARM1, IL5, BSPH1, LGALS9C, NTF4, LGI3, COL2A1, LTBP3, MMRN1, ANXA5, COL8A2, MMP20, FGB, MUC7, HMCN1, CLEC14A, IL10, FSTL1, CRLF3, S100A2, ADAMTS13, VWA2, CCL7, VEGFB, SFRP1, CCN5, SPARCL1, MEP1B, ELFN1, LAMA5, BMP7, P4HTM, MEGF10, FRAS1, TNFSF11, ECM2, FAM20B, C1QTNF1, WNT11, FBLN1, IL22, SERPINA9, IL23A, SERPINA4, COL6A5, CSH2, ADAM22, C1QTNF6, SERPINI2, WNT8B, ADAMDEC1, NTF3, HGF, C1QTNF4, S100A8, ANGPT4, PLXND1, OSM, MATN2, TNFSF18, KITLG, SERPINB13, FBLN5, LGALS8, RSPO2, HABP2, ELFN2, ADAMTS2, IFNA5, ADAMTS3, MEGF9, EYS, ADAMTSL3, CELA3A, ANOS1, FAM20A, LEP, SBSPON, CHADL, SEMA3C, IL16, NODAL, CSTA, SERPINB6, MMP14, CLEC19A, ELN, IL12B, TGM4, LTBP2, S100A14, BGN, ADAMTS14, MGP, VEGFC, WNT9A, COL7A1, WNT7B, NDNF, CTSK, ANGPTL2, CST11, IL12A, LEFTY2, COL13A1, HPX, SERPINE3, CLCF1, COMP, ZP4, NTNG1, LTBP1, VWF, CLEC18B, IL24, LGALS9B, HBEGF, LTBP4, FREM2, IL13, INSL5, C1QTNF2, LOXL1, CILP, CCL11, MMP3, CDCP2, IL1A, SEMA6A, MUCL1, THBS3, SEMA6B, EMCN, HMCN2, CLEC10A, THBS4, MMP27, SERPINA1, SNED1, TIMP4, C1QB, COL19A1, BMP10, SDC4, FST, CXCL12, PODN, FLG, CCL3L3, OTOG, CXCL14, IL6, IGF1, MASP2, S100P, IGFBP1, MMP8, CCL17, VIT, TNFAIP6, ADAM21, CLEC4F, TGM1, INSL3, COL17A1, FAM20C, LAMB3, COCH, CST7, ADAMTS17, CHAD, S100A11, CSF3, COL21A1, SPOCK1, LOXL4, MMP11, COL4A6, ADAMTS4, VWA5B1, LRG1, LAMA1, HYAL4, IFNK, WIF1, GDF11, HRNR, SERPINB8, CTHRC1, IL7, PDGFB, NTNG2, PRSS12, RSPO4, PRG4, EGLN1, OGFOD1, CELA2B, CELA1, NID2, GLDN, MFGE8, COL24A1, CCL2, MMP7, EPO, CTSW, CTSC, LAMA2, MFAP4, TIMP2, ANGPTL7, MASP1, GDF6, NELL1, MEGF11, SEMA4B, SFRP4, DMP1, TNF, ITLN2, SERPINB10, CX3CL1, LOXL3, C1QTNF3, FGF20, CRNN, RSPO3, SERPINB3, CSF1, CTSZ, VWC2L, SCUBE3, TNFSF13B, CST1, IL1RN, WNT6, CCL24, HMSD, TNR, HPSE2, WFIKKN2, AREG, SERPINE1, P4HA3, ANGPTL5, TIMP3, CCL18, IL36A, GPC3, COL6A1, CFC1B, CTSO, PLXNA4, PF4, S100A16, PRSS1, BTC, MMP15, COL14A1, IL11, FLG2, LGALS4, CLEC2A, HAPLN4, REG3A, VCAN, IL20, CST4, ADAMTSL2, NRG3, GDF1, MMP2, S100B, MUC12, CSTL1, CXCL1, CCBE1, MUC5AC, EFEMP1, ADAM9, ZP3, MUC2, SFRP2, MUC4, CST3, BMP4, FCN2, ADAM28, MMP23B, PCOLCE2, F7, KAZALD1, MUC20, WNT2B, LGALS9, THPO, NID1, ITIH4, FGG, CLEC3B, COLEC10, THBS2, C1QTNF9, COL26A1, CCL4L2, CLC, FBLN7, CST8, IFNA1, SFTA2, CSH1, TNFSF12, INTS6L, GPC1, CLEC12B, CSPG5, ADAMTS19, COL11A1, THBS1, MUC22, SDC1, LGALS2, IL15, FGF4, BMP2, LGALS14, ADAMTS1, IGF2, CTSV, CBLN2, CCL13, ADAMTSL1, SLIT3, PTN, SPAM1, CRLF1, FGF16, IFNA6, FBN2, LOX, VWA3B, COL23A1, ITIH1, ANGPTL6, CRISPLD1, S100Z, WNT10B, C1QL3, RSPO1, CCL25, COL4A5, HRG, COL10A1, SLPI, CCN1, FGF12, CLEC1A, ADAM11, CLEC4A, COL16A1, CCL26, NYX, CTSB, GPC6, FGF11, CCL5, EGLN3, CLEC4E, TSKU, INHBA, SERPINH1, GDF3, P4HA1, FBLN2, ASPN, NTN1, CBLN3, COL25A1, SERPINB12, IL4, ZP1, SEMA6D, VEGFA, BMP15, LGALS13, MATN3, FASLG, ADAMTS18, GPC5, CLEC5A, GAS6, NRG1, SLIT2, ANXA9, CTSS, SEMA3G, TLL2, P4HA2, MMP19, TNFSF15, CTSL, FGF6, HYAL3, ECM1, CLEC7A, FGF8, C1QTNF9B, HAPLN3, WNT3, PLOD3, S100A9, EDA, COL27A1, P3H3, LGI2, MEGF6, LAMC1, LAMB2, PDGFA, CXCL8, COL4A1, PLXNA3, OTOL1, HHIP
Column: 41467_2021_24009_MOESM4_ESM.xlsx-Supplementary_Data_5-Unnamed_2
Caption: cell-adjacent ECM microenvironment evolves during HGSC progression and upon treatment, we characterized all known **1**  Supplementary Data 1-29

Genes (1000): LGALS12, DHH, FGF7, EMID1, NPNT, FGF2, ADAM30, ADAM11, ADAMTS9, S100A5, CILP, SERPINA5, C1QTNF7, FBLN1, VWA1, COL20A1, CTSA, ARTN, S100A4, LPA, ANOS1, NRTN, PLXNB3, ADAM29, COL4A1, TCHHL1, SERPINA9, PF4, IMPG1, CTSB, TNFSF9, GDF6, LGALS4, ADAM12, GPC2, CTSO, PF4V1, GDF3, IFNA13, FGF21, CD209, TECTB, AMBN, CCL5, WNT3, NTF3, WNT2, GDF7, IL17F, ADAMTS5, MFAP2, FAM20C, CLEC2L, S100A13, SMOC1, FGF23, FSTL1, MMP3, MMP16, MEGF11, PLXDC2, SMOC2, GH2, IL15, LAMB2, FN1, COL4A5, EREG, COL8A1, LGALS7, IFNB1, VWA5B1, COL6A5, CSF1, WNT6, ANGPT4, MUC16, IGSF10, PARM1, HYAL2, LTBP3, TNFSF12, ITIH1, ADAMTS7, PRSS3, FGF10, CCL16, PLXNB2, CTF1, ASTL, SPOCK2, IL36G, ISM2, SEMA5A, OSM, CCL3L3, SULF2, SEMA7A, S100P, MUC12, SERPINB2, ECM1, ANXA3, SCUBE3, LTBP1, ADAM33, PRELP, PCSK5, TNFSF10, GDNF, LGALS9, WNT7A, HCFC1, DMP1, NTF4, FGA, MUC2, MFAP1, LAMA1, LAMA3, CCL1, MATN4, SVEP1, INHBE, GDF10, S100A12, C1QB, CSPG5, IL38, HYAL4, ELANE, TNC, COL4A3, HAPLN1, MMP1, TCHH, IL20, CCL3, PCOLCE2, SPARC, COL1A2, DMBT1, FRAS1, ANXA11, NGLY1, CBLN3, MEGF6, IL17B, SERPINB10, SFRP1, CCL11, PRL, GDF15, CBLN1, CLEC11A, EFEMP2, FREM1, INTS6L, LAMC2, BMP15, MMP21, IL26, VCAN, ADAMTS10, SCUBE2, LGALS9C, MUC19, COL28A1, ADAMTS20, COL9A2, LOXL4, REG1A, C1QC, LGI1, TNFSF13B, COL9A1, SPON1, DPT, SFTPB, FCN3, LGI2, IL17D, ZP2, COL18A1, OTOL1, FSTL3, ADAMTSL4, ESM1, NRG1, MUC15, CCL15, WNT10B, ZP1, COCH, ADAMTS1, MATN2, BMP8A, ASPN, HABP2, TGFBI, SFTPC, CLEC4G, IGFBP2, PODN, BMP10, EGLN1, SEMA4B, EMILIN2, VWC2, CXCL12, IL1B, SERPINA10, HBEGF, CCL23, CLEC2A, SHH, LTB, ITIH6, LRG1, COL8A2, FREM3, PDGFB, ELFN1, ADAM7, EGFL7, SERPINA2, ADAMTSL3, FCN2, NODAL, CRLF3, BMP6, COL5A2, ITLN1, IL36A, TGM3, PRSS2, SFTPA2, FREM2, SERPINB5, GPC5, ANXA9, PLXNB1, RELN, MMP25, TGFA, ADAMTS6, C1QTNF8, CNTF, CLEC3A, LAMB1, PXDN, SEMA6A, HHIP, PLXNA3, CTSV, ITIH3, SRGN, NTNG2, TNN, LEFTY1, IL6, ADAM9, COL13A1, FGG, COL6A6, LGALS1, ST14, ITIH5, RSPO1, COL23A1, FGL1, XCL1, IGFALS, COL2A1, MMP27, CLEC9A, COL9A3, ABI3BP, CLEC18C, CFC1B, BMPER, SERPINB3, ADAM8, CXCL2, TNFSF4, PLXNA2, FGF13, CTSS, PAMR1, BMP1, LUM, CSTL1, EGLN3, OTOG, ADAM19, GPC4, LAMB3, WNT16, NTN5, ADAMTS17, CPN2, ANGPTL3, SEMA3F, SEMA4G, CST7, MFGE8, ADAM32, ITLN2, F2, ADAMTSL5, VWF, SEMA3B, ADAMTS18, LGI4, MST1, CLEC12A, EPGN, ADAMDEC1, INHBB, S100A7, DSPP, ANXA1, VEGFD, MMRN1, ANXA4, ANXA10, IL12B, CCN4, VWA2, VWCE, CCN5, ADAMTSL2, CTSH, IGFBP6, COL4A6, FGF16, CCL24, BMP4, MFAP5, COL14A1, S100B, SEMA6D, ADAMTS12, BTC, FBN1, KAZALD1, POMZP3, EGLN2, HGF, ELFN2, INHBC, LAMA2, FBN3, IHH, HAPLN4, ADAM21, P3H1, THBS3, IL18, IGF1, S100A14, SERPINE2, IL36B, FGF20, LIF, MMP13, ELSPBP1, TGM1, MEPE, LGALS8, HRNR, NTN3, FNDC8, COL4A4, ANXA5, CCL2, SLIT3, SERPING1, GLDN, VEGFC, IGFBP1, PAPPA2, CSF2, PLOD1, CLEC6A, GDF5, SERPINF1, BGLAP, MUC5AC, EGFL6, MMP12, LGALS9B, COL5A3, POSTN, CLEC4M, WNT11, F13B, CLEC14A, GH1, TMPRSS15, TNFSF15, S100A1, NCAN, HMCN2, INTS14, SERPINI2, EPYC, PLXNA1, TIMP3, PRSS1, AREG, IL37, IL19, CRELD1, MUCL1, PPBP, COLEC12, SPP1, TNR, SFRP4, SPOCK3, FAM20B, SERPINB12, CLEC1B, CCL28, DCN, BMP8B, SFTPD, TIMP4, CRHBP, FCN1, ANGPTL5, LTA, CLEC17A, A2ML1, CCL14, IGFBP4, CLEC4E, PLG, C1QA, VWA5B2, RSPO3, FGF3, OIT3, CRISPLD2, CCL27, ANXA13, S100Z, FGF6, GRIFIN, MMP23B, CRLF1, EPO, COL6A1, SERPINB6, INS, FGF8, MATN3, TNFAIP6, COL6A3, TNXB, PGF, CTHRC1, HPX, COL19A1, LGALSL, IGFBP5, CXCL3, CHRDL1, LOXL2, SERPINA4, ANGPTL2, CTSE, IL24, IL5, COL3A1, KCP, PLXNA4, P4HA1, IFNE, S100A3, MUC4, IL12A, NTNG1, LGALS14, VIT, CCL13, ADAMTS15, AMH, C1QTNF9, WNT7B, ZFP91, SULF1, FNDC1, CTSL, ADAMTS2, OPTC, COL21A1, FBLN2, MMP10, PLAT, S100A11, ANXA6, PTN, SERPINB8, SCUBE1, MMP17, CLC, IGF2, SFRP2, S100A2, ADAM28, LMAN1L, SERPINB7, CTSG, LGALS2, PCOLCE, LTBP2, CCL20, IL16, ISM1, FRZB, SEMA4C, FBLN7, BMP5, MXRA5, INHBA, CCL21, PCSK6, KITLG, MMP11, MFAP4, PLXND1, CSF3, PZP, CLEC18B, NID1, CXCL5, COL12A1, KERA, CCN1, FGF22, NTN4, CLEC4A, CSPG4, SPAM1, CLCF1, SERPINH1, IL7, FGF19, LAMC1, FGF14, VWDE, CHADL, FGB, MMRN2, CLEC4F, SDC3, FGF5, MEGF9, VWA5A, SEMA3D, FGF18, ZP3, BRINP2, FASLG, CST9, TGM5, ADAMTS16, PDGFD, S100A8, LOXL3, HAPLN3, PDGFC, CTSD, HTRA1, WNT5A, COLEC11, CCL7, ANXA8L1, TGFB3, SERPINC1, COL4A2, TNF, ADAM23, MMP26, MSTN, CLEC5A, C1QL1, ADAMTS19, GPC3, IL22, IL23A, CFC1, IFNW1, IL11, WNT4, LAMA4, THBS2, SEMA3A, OMD, MMP8, RSPO2, XCL2, CLEC12B, CXCL6, CLEC7A, ADAM17, INSL5, NRG4, ANGPTL7, PLOD3, ITIH2, OGFOD1, COL11A1, CCL26, OGFOD2, INSL6, COL7A1, WFIKKN1, CSH2, MMP19, LOX, MMP20, NYX, IFNA5, CTSF, TSPEAR, ADAMTS8, SERPINB13, CILP2, SPOCK1, PLXNC1, TNFSF18, CELA1, MUC5B, CX3CL1, CLEC19A, ADAM18, PODNL1, WNT8B, NRG3, CHRDL2, MMP9, P3H3, HTRA3, S100A9, FGF1, HPSE2, HYAL1, LEP, CST9L, FBN2, SFTPA1, TGM4, EGFL8, MEGF10, SPON2, CSTB, OPRPN, NID2, MASP2, SERPIND1, SERPINB4, ADAM10, HTRA4, ADAMTS4, COL16A1, ADAMTS14, BMP2, MUC6, FGFBP2, HPSE, PRG4, IBSP, C1QTNF5, SERPINB1, INSL3, TNFSF8, TNFSF13, SFRP5, ANGPTL1, ANGPT1, IL25, CLEC1A, SERPINA12, WNT9A, SERPINA3, SERPINA1, TGFB2, SLPI, F12, CXCL14, CD109, WNT3A, CPAMD8, CXCL9, FGF17, SERPINE3, SDC2, P3H2, THSD4, CTSC, GREM1, SPARCL1, SRPX2, CLEC3B, C1QTNF3, C1QTNF2, CST8, C17orf58, MUC17, CST3, CCL22, TLL2, TINAGL1, COL24A1, MDK, S100A7A, COLEC10, PAPLN, SERPINA7, P4HA3, RPTN, CRIM1, ANXA2, SEMA5B, BMP3, CCL8, CSTA, MFAP3, C1QTNF6, CBLN2, FGFBP1, WIF1, CLEC10A, C1QTNF4, TLL1, IL4, CLEC4C, LMAN1, ANXA8, PLOD2, PSPN, TGM2, TIMP1, SEMA6B, COL17A1, FLG2, ADAMTSL1, PAPPA, S100A16, VWC2L, GDF2, P4HA2, LOXL1, ECM2, IFNA6, IFNK, CSH1, EMILIN1, AEBP1, CBLN4, CST6, MMP24, WNT10A, MUC1, CHAD, LAMB4, C1QTNF9B, HMSD, WNT5B, IFNA7, S100A10, SBSPON, EMCN, SDC4, IL1RN, OVGP1, SEMA4D, CELA3B, MUC22, IFNA1, MBL2, HYAL3, IMPG2, COL26A1, CRIPTO, COL22A1, CLEC18A, CXCL1, SFTA2, CXCL11, CLEC2D, MEP1A, CST11, TGM7, CST5, LAMC3, NELL1, ADAM2, C1QTNF1, TPO, REG3G, COL10A1, EDIL3, F13A1, CCL19, FGF4, FGF11, FGL2, HMCN1, MMP14, NTN1, CRISPLD1, CCBE1, CCL4, LGI3, AGT, CST1, C1QL3, TGFB1, PLXDC1, ITIH4, IL17C, ADAMTS3, GAS6, MMP2, ADAMTS13, SEMA3E, FGFBP3, PRSS12, EYS, SERPINI1, ADAM20, HGFAC, HSPG2, FGF12, IGFBP3, KY, IFNG, EFEMP1, TECTA, LTBP4, TNFSF14, CCN2, C1QL4, COL27A1, OGN, CTSW, LAMA5, LEFTY2, PDGFA, ADAM22, P4HTM, REG3A, TINAG, CTSZ, RSPO4, FLT3LG, BGN, BDNF, CCL4L2, MASP1, EGFLAM, WNT8A, NELL2, AGRN, VWA3B, NRG2, CELA3A, MATN1, PLAU, PIK3IP1, ANGPTL6, MUC13, EDA, NDNF, IFNA2, WNT2B, COL1A1, CLEC4D, C1QL2, THBS4, AMBP, LGALS3, GDF1, CCL17, HCFC2, GDF11, FNDC7, CST4, THPO, CXCL8, EMILIN3, VEGFA, VTN, BCAN, ANGPT2, IL13, REG1B, MMP28, VWA7, REG4, ANGPTL4, BRINP3, SERPINB11, SLIT1, PI3, INHA, HRG, MUC3A, IGFBP7, IL36RN, CCN6, SEMA3C, EBI3, S100A6, COLQ, COL5A1, NGF, COL11A2, LGALS13, FLG, TNFSF11, KNG1, MMP15, COL15A1, SERPINF2, COL6A2, COL25A1, COMP, F10, SEMA3G, ZPLD1, F7, CDCP2, IL10, SLIT2, GPC6, TSKU, PRG2, CXCL13, SERPINA6, VWA3A, MUC21, FAM20A, CCL18, SEMA6C, CELA2A, THBS1, ADAM15, ZP4, WFIKKN2, CTSK, SNED1, IL34, ELN, ADIPOQ, SDC1, WNT9B, VEGFB, CHRD, BMP7, CELA2B, MMP7, MUC20, FGF9, SEMA4F, MEGF8, HAPLN2, IGFBPL1, IL2, TIMP2, IL1A, WNT1, FBLN5, INS-IGF2, SEMA4A, SERPINA11, FST, GPC1, CRELD2, EGF, MEP1B, CCL25, ANXA7, SRPX, CXCL10, CLEC2B, A2M, SERPINE1, CST2, PXDNL, ACAN, CRNN, SERPINB9, MGP, GDF9, FMOD
Column: 41467_2021_24009_MOESM4_ESM.xlsx-Supplementary_Data_6-Unnamed_2
Caption: cell-adjacent ECM microenvironment evolves during HGSC progression and upon treatment, we characterized all known **1**  Supplementary Data 1-29

Paper: PMC8222388 (part 1 of 6)
